Paper: PMC7820869
Source: Rummagene, which extracts columns of genes from supplementary tables. Genes are given as human symbols even where the study used another organism, and not in the table's order.

Column: fgene-11-593039.nxml--Gene_name
Caption: (Figures 2A,B). Subsequently, multivariate Cox regression identified 6 DRRGs as potentially powerful prognostic factors (**Table 3**)  Multivariate Cox regression of 6 DNA damage repair genes and overall survival among the ccRCC patientsISG15RAD51AP1SFRP2SLFN11SPATA18VAV3
Genes (25): BCL2A1, CCND1, DDB2, DDIT4, DTL, EGLN3, GINS2, HMOX1, IFI16, ISG15, MACROD1, MNDA, MYC, NUDT1, NUPR1, PLK2, PYCARD, RAD51AP1, SFRP2, SLFN11, SPATA18, STK33, TNFRSF1B, UBE2L6, VAV3

Column: fgene-11-593039.nxml--Gene
Genes (6): ISG15, RAD51AP1, SFRP2, SLFN11, SPATA18, VAV3
